Paper: PMC9600935
Gene lists read by software from the paper's tables and supplementary files (Rummagene). Names were converted to human gene symbols, whatever the organism studied; row order is not kept.

Column: cancers-14-05118.nxml--Sirtuins
Caption: of SIRT1 and 7 in breast cancer (Table 3) and SIRT1 in prostate cancer (**Table 4**)  Mechanistic Roles of Sirtuins (SIRT1–7) Regulation by miRNAs in Prostate CancerSIRT1SIRT2SIRT3SIRT4SIRT5SIRT6SIRT7
Genes (7): SIRT2, SIRT7, SIRT1, SIRT4, SIRT5, SIRT6, SIRT3
